Source: Rummagene, which extracts columns of genes from supplementary tables. Genes are given as human symbols even where the study used another organism, and not in the table's order.

Genes (89): AIF1 ACTBL2 LRRC25 TMOD2 KDELR1 CD44 FCER1G ARPC5 DLG1 NECTIN2 MCEMP1 LAIR1 JAG1 ARPC2 NDRG1 CLDND1 EPB41L3 SNAP29 ZDHHC5 BASP1 CD99 SLC39A10 ARPC1B RASA3 ARPC3 NF2 ACTG1 LIMA1 TBC1D10B ITGA5 ITGA6 NUMB TMOD3 TWF1 SLC4A7 SPTBN1 HLA-A KANK2 ACTN4 AHCYL1 NHERF1 NECTIN1 CAPZA2 EFR3A MYL6 PPFIBP2 ERBIN PPFIBP1 MAP4K4 CORO1C IQGAP1 SIGLEC6 WDR1 MTMR1 UTRN FRMD3 SLC16A3 ESYT1 SLC38A1 ACTN1 MARK3 ADGRA2 ADD3 ACTB CPNE8 PECAM1 STEAP3 PHACTR4 NIBAN2 PAG1 MYO1G DOCK8 SPTAN1 CAPZB EPB41 LAT2 SNAP23 MARK2 CORO2B MARCKS RASA2 RELL1 ESYT2 CFL1 CORO2A CAPZA1 TWF2 SLC30A1 PLEKHO2
Column: joces-138-264357-s1.pdf-6-MYO1F

Genes (91): CSDE1 NAP1L1 LSM12 ERBIN ASAP1 SH3BP2 CD2AP G3BP1 ESYT1 EML4 ZC3HAV1 EIF3E WIPF1 SYNJ2 DDX6 FYB1 PLEKHO2 EIF3G PRRC2A PACSIN2 GEMIN5 UBAP2L UBE2O ZC3H15 UTRN AHCYL1 EIF4B XRN1 NACA NAP1L4 TOP3B EIF4G2 MAP4K4 CD44 UBAP2 EIF2A ANKRD28 ZYX RGL2 LUZP1 EIF3L PHACTR4 TUT7 RALBP1 ZDHHC5 LARP1 NIBAN2 SIGLEC6 YTHDF2 TCHP LCP2 UPF1 STRAP TDRD3 EIF3I FAM120A DHX29 EIF4E2 BRAP MAPRE2 YTHDF1 EIF2S2 YTHDF3 EIF3B EIF3K DVL3 SKA3 CRKL GIGYF2 PCM1 PGAM5 EPS15L1 R3HDM1 IPO7 MAP4K5 ATXN2L NUFIP2 HAUS6 LIMD1 SLC7A5 EIF4G1 PRRC2C SND1 PRAM1 SLC38A1 WAS ANKRD17 SH3KBP1 MAP7D3 ATXN2 SERBP1
Column: joces-138-264357-s1.pdf-6-MYO1F_1

Genes (75): AP2B1 CBL KIF14 DENND3 FMR1 CLASP1 RASA3 REPS1 MTDH CCDC124 EIF3F USP10 MAP4 ARHGAP30 STAU2 MAPRE1 AGTPBP1 ABI1 LAT2 C2CD5 SKA1 FARSA OFD1 MARK3 LSM14A HAUS4 SH3GL1 LTV1 DHX57 SNAP29 PIK3C2B ASCC3 PPFIBP2 EIF5B TBC1D10B SKAP2 EIF4G3 HAUS2 LARP4B PIK3AP1 BTF3 DLG1 ARHGAP45 DDX20 EVI2B HDLBP DOCK8 ELMO1 TRIM25 LRRC25 TNRC6B HAUS7 ESYT2 NECTIN2 CD300LF CNOT10 HAUS5 LSG1 PLK1 MARF1 EIF3M STEAP3 EIF3A EIF4E CDC37 IFT74 HAUS3 MARK2 DRG1 NECTIN1 CYFIP1 CNOT1 EFR3A PPP6R1 RELL1
Column: joces-138-264357-s1.pdf-7-DVL2

Genes (92): FERMT2 ITGA7 BSG ITGA3 EVI2B ANTXR2 ATP2B4 ITGA6 CSPG4 SLC12A2 CDC42BPA MPZL1 SLC4A7 PAK4 HLA-A SLC7A11 ITGA5 CD44 NOTCH2 ROBO1 PARD3 CD151 PTPRJ RAB27B JAG1 STEAP3 CTNND1 DAG1 MXRA8 ITGB1 SLC7A5 SLC39A6 PLSCR3 RICTOR PHACTR4 ITGB5 CDC42EP1 CDC42EP4 MARK3 SH3BP4 SNAP23 IL6ST DIAPH3 TENM3 RALGAPA1 SHB CPNE8 LLGL1 MARK2 SLC3A2 SNX9 ROCK1 KCNMA1 AHCYL1 RGL2 TXNL1 DOCK10 PPFIBP1 YES1 VEPH1 UACA EFR3A PACSIN2 ITGAV KIRREL1 GPR176 PCDH10 VANGL1 NHSL3 FAM171A1 ITGA2 SLC30A1 DCBLD2 RELL1 MYO1E PCDH7 SCRIB PTPN14 NECTIN3 RASA3 USP6NL PKN2 NHERF2 VAMP5 EFNB2 RASAL2 NECTIN2 CTNNA1 SPECC1 NF2 ZDHHC5 CDCA3
Column: joces-138-264357-s1.pdf-8-Unnamed_0

Genes (89): CTNND1 ROBO1 DLG5 ITGA5 YES1 NECTIN2 RASAL2 PTPRJ SEMA7A ITGB1 SHB CD44 ZDHHC5 HSPD1 ITGA3 SPECC1 ASPH RPL36 SLC4A7 DOCK10 RPL38 NECTIN3 CANX CDC42EP1 MPZL1 DCBLD2 ATP2B4 RPS5 BSG RPL35 PAK4 GPR176 FLOT2 ITGAV CSPG4 KIRREL1 DSG2 SCRIB ACACB RPL27 ITGA2 RELL1 CDC42BPA VAMP5 FAM171B RPS19 EPB41 EFNB2 SH3BP4 FN1 UACA PHACTR4 GNB2 DBT ELOB PALM2AKAP2 FAM171A1 NT5E SLC7A5 TXNL1 SNTB1 ANTXR2 DST STEAP3 NOTCH2 ADAM9 RPL34 DDOST PCDH10 PPFIBP1 EFR3A ITGB5 MYO1E FERMT2 JAG1 VANGL1 RPLP1 ABCC1 CD151 MARK3 RPS17 VEPH1 RPS13 SNAP23 PARD3 NHERF2 RPS18 SLC30A1 GNB1
Column: joces-138-264357-s1.pdf-8-Unnamed_2

Genes (91): SNAP23 HLA-A PAK4 ADAM9 TENM3 SNX33 SLC30A1 ITGA3 SNX18 SLC4A7 RGL2 ITGA5 CTNNA1 SLC39A10 EFNB2 NECTIN3 NHSL3 PHACTR4 RASAL2 CASK MARK3 PPFIBP1 HLA-C CEMIP2 FAM171A1 DAG1 SHB PKN2 NECTIN2 AHCYL1 ACTBL2 EHD2 PACSIN2 SNX9 CDC42EP4 CDCA3 YES1 GPR176 BSG CSPG4 PARD3 ITGB1 SCRIB LLGL1 C2CD2 FERMT2 ITGA6 MPZL1 NF2 EPS8 ITGAV CTNND1 FKRP PTPN14 ITGB5 SNTB1 MYO1E MARK2 DCBLD2 NHERF2 SH3BP4 SLC3A2 PALM2AKAP2 IL6ST RPL38 VEPH1 JAG1 NOTCH2 CD151 PLSCR3 CD99 EFR3A SLC7A5 ITGA2 USP6NL PTPRJ VANGL1 ITGA7 ZDHHC5 KIRREL1 UACA DIAPH3 RELL1 ATP2B4 RASA3 CDC42EP1 ROBO1 ASPH STEAP3 VAMP5 SLC39A6
Column: joces-138-264357-s1.pdf-8-Unnamed_4

Genes (93): JUP CNP DLC1 SBF1 EPB41L5 S100A6 RICTOR VAMP3 ATP1B3 RAB27A SLC16A1 SDC1 EVI2B HSD17B12 PPFIA1 AMIGO2 ROR1 MXRA8 RAB23 WASL PEAK1 ROCK2 CDC42 ROCK1 SLC16A3 PLCB3 GAB1 VAT1 ALCAM DOCK10 DLG1 MTMR10 FMNL3 SLC20A2 LZTS2 ABI2 ANTXR2 ATP2B1 SPECC1 TNS1 CD44 MET WDR20 DHX30 WIPF2 CDC42EP3 MAP4K3 TENM4 FLOT1 ESYT2 CPNE8 CASKIN2 PCDH10 GULP1 C2CD5 ECE1 MT-CO2 FAM171B PRR16 ADGRL2 FRMD6 EGFR MTMR1 KCNMA1 BAIAP2 BCAR3 CXADR SLC7A11 CTNNB1 KIAA1549L FCHO2 VASN ARF6 SLC1A5 ZDHHC20 RAB27B PCDH7 CANX FGD6 ZDHHC8 KCNN4 RASA2 CDC42BPA SLC12A2 MAPKAP1 RPS18 ARHGAP22 YKT6 MAP4K5 EPHA2 DSG2 USP12 MAGI1
Column: joces-138-264357-s1.pdf-9-RPS5

Genes (69): CEP89 ARHGAP39 PI4KA EHD4 ARHGAP32 DOCK9 CYFIP2 DLGAP4 RPN2 UQCRC2 ITSN2 FIBP RPS25 DOCK5 ABI1 FRS2 APBB2 SLC12A4 ATP1A1 RPN1 ARL3 HSPD1 EHD1 CAVIN1 RPS13 CDH2 LNPEP ERBB2 AKAP12 MARCKS STIM2 NUMB TRAM1 DHCR24 NIBAN2 SNTB2 TXNIP RAB34 SAR1A TM9SF3 DNAJA1 MACF1 RAB10 ASAP1 ERBIN BASP1 PLEKHA5 NCKAP1 MEAK7 TMEM165 WASF2 XPO1 RPL36 SLC25A4 DLG5 SLC4A8 EPB41L2 ANKS1A DNAJA2 NHERF1 UTRN YWHAG TBC1D10B PTPN13 VDAC3 CYFIP1 PDGFRB SLC20A1 NCEH1
Column: joces-138-264357-s1.pdf-10-ANKRD50

Genes (18): NHSL3 PACSIN2 RALGAPA1 DOCK10 RAB27B VEPH1 LLGL1 CDC42BPA USP6NL CDC42EP4 IL6ST YES1 PTPN14 SNX9 MPZL1 NHERF2 RICTOR BSG
Column: joces-138-264357-s1.pdf-11-MYO1E_RPE

Genes (5): CD44 NF2 CD99 ASAP1 MYO1F
Column: joces-138-264357-s1.pdf-11-MYO1F_U937

Genes (10): MARK3 ITGA6 SLC4A7 CDCA3 ZDHHC5 SLC30A1 SLC7A5 RASA3 PHACTR4 MARK2
Column: joces-138-264357-s1.pdf-11-MYO1E_RPE_MYO1F_RPE

Paper: PMC12772958
